Paper: PMC8670269
Gene lists read by software from the paper's tables and supplementary files (Rummagene). Names were converted to human gene symbols, whatever the organism studied; row order is not kept.

Column: 12958_2021_Article_872.nxml--Gene
Caption: GAPDH was used as a housekeeping gene. Relative gene expression was calculated by the **2**  Oligonucleotide primer sequences for qRT-PCRMETTL3METTL14RBM15WTAPVIRMAFTOALKBH5HOXA10ITGB3EMX2GAPDH
Genes (11): ALKBH5 GAPDH EMX2 FTO ITGB3 VIRMA METTL14 RBM15 WTAP METTL3 HOXA10
